Paper: PMC5810216
Source: Rummagene, which extracts columns of genes from supplementary tables. Genes are given as human symbols even where the study used another organism, and not in the table's order.

Column: ijmm-41-04-1917.nxml--Gene_name
Caption: cell cycle and ECM composition, which may be involved in the development of HS (**Table VII**)  Position between parts of lncRNAs and nearby mRNAGORABTGFB2MORN1MMP25MYCBPPOLD1
Genes (8): BIRC3, GPR37, ANGPT2, ALDH1A1, ANKRD1, TFAP2A, FMO3, TRHDE

Column: ijmm-41-04-1917.nxml--Nearby_gene_name
Caption: cell cycle and ECM composition, which may be involved in the development of HS (**Table VII**)  Position between parts of lncRNAs and nearby mRNAGORABTGFB2MORN1MMP25MYCBPPOLD1
Genes (6): GORAB, POLD1, TGFB2, MMP25, MORN1, MYCBP
